Paper: PMC6206098 (part 3 of 3)
Source: Rummagene, which extracts columns of genes from supplementary tables. Genes are given as human symbols even where the study used another organism, and not in the table's order.

Column: 41467_2018_6526_MOESM9_ESM.xlsx-938_expression_matched_SGs_csv-Nonsurvival_genes
Caption: with an average expression across all RNA-seq datasets above 1000 RPMs (see Supplementary Data **6**)  Supplementary Data 6
Genes (911): KLHL18 OGFOD1 ZBTB38 HNRNPA1 CDK6 SLC30A6 GORASP2 ELK3 FASTKD2 SDF4 SCP2 USP25 EIF3M PRRC2C ANGEL2 MMAB LAMC1 EEA1 SERP1 RNPS1 BDP1 TIMCC UHMK1 SNX9 MFAP3 ZNFX1 TMX4 CDK17 GLUL NAMPT SBNO1 DOCK5 GPSM2 OPHN1 CAP1 SMARCAD1 NMT1 MORF4L2 PSMD8 CD63 HMGB2 GATC CD59 NIPAL3 WDR73 SPIRE1 ACTN4 CDKN3 AHNAK2 CDC42BPA PRP4K PAM EIF3E CENPB HAUS6 IGF2R SLC25A13 RAC1 SMCHD1 MSMO1 AP3B1 GOLPH3 IK HM13 SQLE POLDIP2 SPIN1 SCAMP1 BCAT1 MACF1 USP7 PBRM1 MYH9 SMURF2 FAM53C UBR3 TCEA1 ARL6IP1 RBMXL1 NOC2L CMTM6 NUP50 PSIP1 ZC3H12C KIF1B SKP1 KDM6A DDX17 NF1 CAND1 PLS3 ARID4B CC2D1B DLC1 NPM1 SUPT16H ANXA5 GLYR1 TSN TAP2 CTBP1 VOPP1 FGF2 GTPBP1 TPM1 DZIP1 APEH CKB AKAP10 RND3 ZNF678 RPL35A H1-2 RHOQ PTBP1 AMFR UAP1 IDH1 FHIP2A AHNAK SARAF ZBTB10 VPS13C SACS GATAD2A SF3B1 FBL TPD52L2 KLHL15 TTC3 LARP4 GPD2 WDFY1 SASS6 DDHD1 GLA BCOR LRBA RAB14 ARHGDIA KIAA1549L SPEN UBXN2B PLIN3 CTTN MAN1B1 ZNF451 ADIPOR1 FOXO3 ATP5MC1 SH2B3 RDX SLC25A24 EXOC5 SLC16A1 CDC42 NGLY1 MTO1 TNKS2 CDC25A RNF216 MTIF2 THADA PI4K2B ANLN AGO2 GNB1 MARCKSL1 MPRIP CMPK1 GOLGB1 NBPF8 XRCC5 RPL39 UQCRH ZHX1 MSL2 STK10 NCBP3 HAX1 CSNK1G3 PTPN11 LDHA WDR82 SEC24C EIF3H FYRD1 CBX3 XPO4 BRD2 PTMA PCMTD1 FUT8 SPTBN2 PTPN13 RPS28 ADH5 SLC35D1 MED14 CHID1 SELENOT CORO1C COX6C ATG2B TRIM65 PAK2 ZNF638 FKBP3 PANK3 CCNG1 MPI LPP SYNGR2 MYNN EZR PTGES3 TONSL EIF4G3 BLMH ETNK1 ZFP91 TMPO ZW10 PRKD3 OSBPL3 ACSL3 RPF2 NSD2 RIOX2 CTSD DIS3L RABGEF1 MRPL47 HNRNPR NT5C2 ABI2 PPIH FBXW11 TXNDC12 GTF2A1 SPG21 UBXN4 RAB10 TGFBR3 PRKDC CALM1 TRMT1 SS18 PYGL UGCG IP6K2 ZNF652 ANKRD36C ZNF410 CREB3L2 HSPA8 FTL SEL1L PPIA NCOA4 DEGS1 PCNX1 SOX4 SYNE2 STIP1 PSMA4 CD55 CAPRIN1 LEPROT GSS CEP152 MTX1 ATAD2 EIF3L KIFC1 ZDHHC3 MRPL18 YIPF4 GSTP1 HSP90AB1 LDLR SSX2IP TRIP11 DUSP1 HERPUD1 USP34 OCRL NRP1 BAZ1A AURKAIP1 NDC1 TLK1 CENPF EFR3A EIF3G EDC4 MAP3K11 RB1CC1 YOD1 PSMD9 FBXO28 NF2 YBX3 MME HELLS NBR1 PSME2 ZBTB44 RAD18 MSH2 ITCH GNAS DYRK1A ROMO1 FTH1 SPG7 CNIH4 LMO7 RAB1A RAB6A GPBP1L1 CANT1 PKM PABPC4 BAG5 PRDX6 HMOX2 PPT1 CAVIN1 KIAA0232 CKS1B HERC2 STMN1 PEBP1 MYO6 MCC SH3BP5L USP28 CUTA RAB23 PIP5K1A BCCIP RNF11 G3BP2 DMXL1 RGMB NUSAP1 KAT2A TRAF3 TMEM123 MDH1 TUG1 UBE2D2 NDUFB8 STK26 NUCKS1 ZC3H11A TMED3 CD47 FKBP4 IMPA1 CWC22 SET SURF4 DGKZ SIPA1L3 ENC1 PRSS23 INPP5B GDI1 NT5DC2 LTA4H GMNN SF3A3 RIF1 SRP9 SLC20A1 NABP1 GAS2L3 SLC44A1 TIMM50 ATG4B EI24 LARP1 FNTA HACD3 MESD YTHDF1 ARF4 ZNF24 VPS13A HDHD5 VDAC2 GGA2 DEPDC1 RICTOR CTBP2 HEATR5A POLQ HSP90B1 ECHDC1 IDH3A ATP13A3 BSG LHFPL2 PHIP FOXC1 DR1 B4GALT3 API5 SLC38A2 TJP2 FKBP8 COPS2 FUCA2 WASF2 EPB41L2 CLIC1 FAM120B MCUR1 SRPK1 ABCC1 ST6GALNAC6 TRUB1 UBE2V2 PRPS1 TARDBP TIMMDC1 CPVL STX2 SNTB2 TRIP6 MRPL50 PLXNB2 DDX5 BOD1L1 KATNAL1 STX6 HNRNPA2B1 PSPC1 ARAP1 APC ETFA LTAP1 SERF2 BCAP31 RAB3IP RPL36 NDUFS5 PRDX5 SBF1 GPR180 CEP250 KIF21A SND1 MLEC TMSB4X LIMCH1 LRRC8C GCN1 GNPAT OSBPL10 USP9X RPL21 MCTS1 CABIN1 GOLT1B DOP1A BZW1 NABP2 SERPINB6 PLCG1 RHNO1 MCM4 IVNS1ABP ANXA7 EIF3K GOLGA7 HSP90AA1 PPP1CA SLC1A5 SERINC3 SLC39A14 CTSB FLOT2 PAPSS1 ZDHHC20 MFSD12 TM9SF2 NSD1 MON2 NEMP1 SPDL1 XPO6 PEPD LDHB FSTL1 TXNRD1 BTBD7 USP38 ZNF460 N4BP2L2 ATF7IP MRPL30 ITPR2 BMAL2 DNAJC11 PTDSS1 STRN4 NDUFA5 SUCO RBMS2 HBS1L ANKRD11 BABAM1 VRK1 SPG11 DRG1 CLOCK VAT1 RPL10 TMBIM6 PLCB4 HDDC2 UBR7 STT3B TMEM237 CUL4A ATPAF1 RESF1 RASA1 IFRD2 SNRPG IRAK1 PPP1CC TENM3 NUP37 UBE2D3 TBC1D1 PHB2 ACP1 EYA3 CHD7 FBXO33 TUBA1A COX4I1 SYAP1 PABPC1 CARD8 CAV1 ZNF740 NIPSNAP2 XPOT MORF4L1 NDUFB5 FAM204A FRMD4A TNPO1 DVL1 UBE2G2 KLHL9 RNF185 KIAA1143 NOLC1 MTR H1-4 RFX5 CALR UBE2H SELENOI PIGT TASOR2 RPL7 TRAM1 EIF2AK4 SRP54 STOML2 MKRN1 DYNC2H1 TRAK2 CERK PSMC6 ALCAM NOC3L VWA8 PLXNA2 CAPZA1 CCN1 RETREG2 ERP29 WSB1 TMF1 FERMT2 SMARCD2 ATP6V0D1 SACK1D ACSL4 RBBP7 ANKRD28 ZNF268 UQCR10 MANF NOSIP PPP1R14B MSN FRYL DST EXT1 MAGT1 UBA5 KBTBD6 SUV39H2 RBM26 PDCD6IP MCCC1 FHL1 CTNNB1 EEF1D PCMT1 CCNT1 GTF3C6 TMA7 IDE KIFBP ACAD9 RPL41 SEC22B TIMM13 RBL1 SMYD2 PIK3R1 LYSMD3 NDUFA12 HMGB1 RMDN1 SLU7 NCKAP1 VBP1 PCNX4 PSME4 ARHGAP35 PAK1 MKNK2 EIF4B PIK3R4 PDPN HIGD2A MXRA7 TMEM165 THUMPD3 PNPO FBXO7 RRP1B LONP1 ANXA2 CEP290 AP1M1 DNAJB1 KIF14 SNX2 CLTA CDC37 AGTPBP1 PRIM2 LRRFIP2 KCTD12 NACA FANCI TLE4 SPTBN1 FOXD1 ADD1 INTS11 RIOK3 NRDC RBM5 MOCS2 CLNS1A B2M USP32 MAP2K1 DUS3L CSNK1G2 LRRC59 HIVEP2 H4C8 MAGI3 USP24 KDM5A PICALM RPL30 PAPSS2 ILK AVL9 FBXO38 TMEM59 GNPTAB GNPDA1 MCCC2 BBX AIDA SNX12 ARHGEF12 RTN4 TBC1D23 MAP2K2 HEG1 CD46 MAP4K4 PI4KA SMS DNAJB12 ANKLE2 HDLBP SEC24D SLC25A46 RCN2 AGK TMTC3 ERC1 UBE3C SLCO4A1 FAABTP RPS6KB1 DCUN1D4 VASP DHX16 RNF145 CBX1 PTPN1 RAB11A VIRMA VPS45 RAB8B HMGN4 FN1 CFL1 ACTG1 BIRC2 NEDD4 BRD7 PARP4 TMEM250 UCHL5 OGFR AFDN USO1 KIF2C NDUFA13 ATP5PD CYLD STX12 DMXL2 NIPSNAP1 RBAK H2BC18 CTNNA1 CCDC6 NISCH SHLD2 TMSB10 FRS2 BCLAF1 DYNC1LI1 HDGFL2 LAMP1 ERCC6L2 TSPAN17 RDH11 ADAMTS1 NUDCD1 H2AC20 TAOK2 KDM1A PIGK SMARCA4 ARPC2 TUBA1C EIF4A2 UBA6 EP300 RPS24 ABL2 RTRAF ARFGEF1 SUMO3 CDYL ZFAND1 EXOC8 SRSF6 VIM HPRT1 PPP1R18 LMNA SRI ERLIN1 DDAH1 H2AX MYL12A TARBP1 PGAM5 NAP1L1 RPS17 PPP2R5C PHAX BCAS2 HNRNPDL MKI67 TSPAN13 UBC H4C5 MT2A CFAP97 MRS2 TCF19 DAP CAPN1 DCAF8 WSB2 TCEAL8 RAP1B PHF20L1 TPM3 SOS2 UCHL3 UBB RAP2A FBN1 FAM120A UBE3A UGGT1 SLC25A5 CAPZA2 ZBTB18 SSR3 HMGN2 CSPP1 STT3A CNOT12 BTF3 SLC25A36 HEATR3 NONO FBN2 TPM4 PIBF1 RPL8 UBXN6 PRDX1 AKAP13 SENP6 PTOV1 ANKRD52 HNRNPH1 MTCH1 MAD2L1 TTL TMEM14C AK4 NFATC3 ATP5IF1 DNAJC8 PDS5B FAM91A1 PARP1 YBX1 TMEM184B ACTB CDKN1A TUBB6 PTPRJ KMT5A ATP5MK GOT2 CPLANE1 USP22 HOOK3 CHSY1 WIPI2 CPNE3 CPSF1 G3BP1 UBE2Z PIK3CA FLNB DEAF1 ELOVL5 NDST1 GOLGA4 MSANTD4 PNRC2 CALM2 ABCD3 SSB DECR1 TRIM28 STOM TIAL1 NUP62 WDR48 MTMR4 NUP153 MIGA1 CELF1 NDUFB9 M6PR KDM3B XRN1 TSC22D2 DCBLD2 FSCN1
